Paper: PMC11999210
Gene lists read by software from the paper's tables and supplementary files (Rummagene). Names were converted to human gene symbols, whatever the organism studied; row order is not kept.

Column: mmc1.pdf-49-IL1RN
Genes (39): LCP1, FKBP5, GPC4, ATF3, ACP5, IFI30, ALCAM, NCEH1, CXCL16, FOSB, FCGBP, ZBTB16, CDC20, RARRES1, FBP1, NRIP3, ALDH1A3, IL1RN, SLC15A3, CD52, TFRC, PLA2G7, THBS1, MMP7, DHRS9, SLC31A2, TPR, PLEK, CHI3L1, TUBA1C, LOXL4, MS4A6E, LIPA, HAVCR2, MEDAG, ITGB2, EMILIN2, SPOCD1, DCSTAMP
